Paper: PMC9174475
Gene lists read by software from the paper's tables and supplementary files (Rummagene). Names were converted to human gene symbols, whatever the organism studied; row order is not kept.

Column: 41598_2022_Article_13544.nxml--Nearest_gene
Genes (8): CROT SNCA ZNF300 ERCC6L2 C5orf63 ZNF175 HOXA4 CDKN1C
